Paper: PMC10884767
Gene lists read by software from the paper's tables and supplementary files (Rummagene). Names were converted to human gene symbols, whatever the organism studied; row order is not kept.

Column: fphar-15-1336122.nxml-TABLE_1-IL18
Genes (12): ATF6, BAX, FAS, FYN, IL10, IL1B, IL2, IL5, IL6, NOS2, TLR4, TTR

Column: fphar-15-1336122.nxml-TABLE_1-EDN1
Genes (11): ACE, AKT1, ALB, BMP2, CCR5, CD36, CRP, NOS3, ODC1, TNF, TYR

Column: fphar-15-1336122.nxml-TABLE_1-CDK1
Genes (10): ABCB1, BCL2L1, EGR1, GAD1, ICAM1, IL2RA, MMP2, SIRT1, SOD1, TGFB1

Column: fphar-15-1336122.nxml-TABLE_1-HGF
Genes (11): BGLAP, CASP8, CD69, CD80, CXCL8, HIF1A, MMP9, NOS1, RAC1, TRPM7, VEGFA

Column: fphar-15-1336122.nxml-TABLE_1-EGFR
Genes (7): CASP3, CDKN1A, MAPK1, NFE2L2, PPARG, PTPN1, VCAM1
